Source: Rummagene, which extracts columns of genes from supplementary tables. Genes are given as human symbols even where the study used another organism, and not in the table's order.

Genes (456): A2M AAAS AARS2 ABCF1 ABHD16A ABHD4 ACAN ACO2 ACRBP ACVR1B ACVRL1 ADAMTS7 ADCY6 ADGRF5 ADSL AGER AGPAT1 AIF1 ALDH5A1 AMHR2 ANO6 ANPEP APAF1 APEX1 APLP2 APOBEC3F APOM AQP5 ARL1 ARRDC4 ASIC1 ATF4 ATF7IP ATP2B1 ATP5F1B ATP6V1E1 B4GALNT1 BAG6 BAK1 BAZ1A BAZ2A BCL2A1 BID BIN2 BLM BMP5 BMP6 BPIFC BRD2 BRMS1L BTG1 C1R C22orf23 C4A CACNB3 CAP2 CARMIL1 CBLN3 CCDC59 CCDC91 CCT2 CD4 CD69 CDCA3 CDH24 CDKAL1 CDKN1A CDYL CFB CFL2 CIB2 CIMAP1B CLEC7A CLIC5 CLK3 CLPS CMTM5 CMTR1 CNPY2 CNPY3 COMMD4 COPS7A COPZ1 COXFA4L2 CPNE5 CRISP1 CRISP2 CSAD CSDC2 CSF2RB CSK CSNK1E CSNK2B CSRP2 CTSH CUL7 CUTA CYP1A1 CYP1A2 CYP21A2 CYP39A1 CYTH4 DAD1 DAXX DCN DDR1 DDX39B DEF6 DESI1 DGKA DHRS4 DHX16 DNAJA4 DNAJC14 DNAL4 DST DTNBP1 DXO E2F7 EAPP ECI2 EDC3 EDN1 EEA1 EEF1E1 EFS EGFL8 EHMT2 EIF3D EIF3L EMC9 EP300 EPS8 ERGIC2 ETFA EXOC2 FBXO7 FGD2 FKBP4 FKBPL FOXA1 FOXM1 FOXP4 FRS3 GABARAPL1 GABBR1 GAPDH GCLC GMDS GMPR GNB3 GNL1 GNMT GNPTAB GOLT1B GPANK1 GPD1 GPSM3 GPX5 GRAMD2A GTF2H4 GTPBP1 GUCY2C GYS2 GZMB HCFC2 HCRTR2 HDDC3 HEATR5A HEBP1 HELB HEXA HIVEP1 HMG20A HMGA1 HNRNPA1 HSD17B8 HSP90AB1 HYKK IDH2 IDH3A IFNG IGF1 IL17A IL22 IPO8 IRAK4 ITFG2 ITGA5 ITPR3 JPH4 KCNH3 KCNJ8 KCTD20 KDELR3 KDM1B KHNYN KIFC1 KLHL42 KLRF1 KRR1 KRT1 KRT18 KRT5 KRT8 KRT82 KRT85 LAG3 LGALS1 LMAN1L LMBR1L LMF2 LOXL1 LPCAT4 LRFN2 LRIG3 LRP6 LRRC1 LRRK2 LTA LTA4H LTB LYZ M6PR MAN2A2 MAN2C1 MBIP MDFI MDM2 MEA1 MED21 MEP1A MFGE8 MGAT4C MGP MLN MMP14 MMP19 MMUT MOCS1 MORF4L1 MRPL2 MRPL52 MRPS10 MRPS18A MRPS35 MRS2 MTCH1 MYH7 MYLIP NAB2 NAGA NAP1L1 NCAPD2 NCAPH2 NCKAP1L NCKAP5L NDUFA6 NEIL1 NELFE NFATC4 NFKBIA NFYA NFYB NGDN NOP2 NOTCH4 NPTN NR2F2 OLR1 OSGEP P3H3 PA2G4 PABPN1 PAN2 PANX2 PAQR8 PARP11 PARP2 PARP6 PARVG PCBP2 PCK2 PEX6 PFDN6 PHF1 PI16 PICK1 PIM1 PIP4P1 PKM PLA2G7 PLEKHA5 PLEKHG6 PMM1 POLH POLR1H POLR3H POU5F1 PPARD PPFIBP1 PPP1R10 PPP2R5D PPP6R2 PPT2 PRIM1 PRIM2 PRKAG1 PRL PRMT8 PRPF40B PRPH PRR5 PSMA4 PSMA6 PSMB9 PSME1 PSME2 PSORS1C2 PSTPIP1 PTHLH PTK7 PTPRO RAB3IP RABGGTA RAD52 RANBP9 RASGRF1 RBFOX2 RCN2 RDH16 RGL2 RHCG RING1 RIOK1 RIPK1 RNASE10 RNF31 RNF5 RPL10A RPS10 RPS18 RREB1 RXRB RXYLT1 SAXO6 SBF1 SCAF11 SCAPER SCFD1 SCGN SEC23A SELENOO SENP1 SEPTIN3 SEPTIN4 SH3GL3 SKIC2 SKIC8 SLA SLC16A7 SLC17A8 SLC25A3 SLC29A1 SLC35B2 SLC35B3 SLC39A5 SLC39A7 SLC44A4 SLC5A8 SLC6A12 SLC7A7 SLCO1A2 SNRPC SNRPF SNU13 SNUPN SNX33 SOX10 SRF SRP54 SRPK1 STK38 STOML1 STYK1 SYT1 SYT10 TAC3 TAF11 TARBP2 TBC1D15 TBC1D22B TBC1D7 TDG TDP2 TEAD4 TFAP2A TFEB TIMELESS TINF2 TM7SF3 TM9SF1 TMEM117 TMEM63B TMPO TMTC3 TNF TNFRSF1A TNS2 TPI1 TPMT TREM1 TREML1 TRIM10 TRIM15 TRIM26 TRIM27 TRIM40 TRMU TSPAN3 TSPAN9 TSPO TTC5 TUBB2A TXNRD1 UBD UBL7 UBR2 ULK3 UNC45A UROC1 USP15 USP18 UTP20 VARS1 VEGFA VEZT WASHC1 WDR46 WHAMM WHR1 WNK1 WNT10B XPOT XRCC6 YIPF3 ZBTB12 ZDHHC17 ZFAND6 ZKSCAN4 ZNF318 ZNF322 ZNF384 ZNF385A ZSCAN9 ZXDC
Column: pone.0162776.s004.xls-Target_predict_annotation-Symbol
Caption: A total of 5,398 miRNA-mRNA interaction sites corresponding to 565 target genes were predicted (**S4 Table**)  Predicted targets of differentially expressed miRNAs.(XLS)  Click here for additional data file

Genes (402): AAAS AARS2 ABCF1 ABHD16A ABHD4 ACAN ACO2 ACRBP ACVR1B ACVRL1 ADAMTS7 ADCY6 ADGRF5 ADSL AGPAT1 AMHR2 ANO6 ANPEP APAF1 APEX1 APLP2 APOBEC3F AQP5 ARL1 ARRDC4 ASIC1 ATF7IP ATP2B1 ATP5F1B ATP6V1E1 B4GALNT1 BAG6 BAK1 BAZ1A BAZ2A BID BIN2 BLM BMP5 BMP6 BPIFC BRD2 BRMS1L BTG1 C22orf23 C4A CACNB3 CAP2 CARMIL1 CBLN3 CCDC59 CCT2 CD4 CD69 CDCA3 CDH24 CDKAL1 CDKN1A CDYL CFB CFL2 CIB2 CLEC7A CLIC5 CLK3 CLPS CMTM5 CMTR1 CNPY3 COMMD4 COPS7A COPZ1 COXFA4L2 CPNE5 CRISP1 CRISP2 CSAD CSDC2 CSF2RB CSK CSNK1E CSNK2B CSRP2 CTSH CUTA CYP1A1 CYP1A2 CYP21A2 CYP39A1 CYTH4 DAD1 DDR1 DDX39B DEF6 DESI1 DGKA DHRS4 DHX16 DNAJA4 DNAJC14 DNAL4 DST E2F7 EAPP ECI2 EDC3 EDN1 EEA1 EEF1E1 EFS EGFL8 EHMT2 EIF3D EMC9 EP300 EPS8 ERGIC2 ETFA EXOC2 FBXO7 FGD2 FKBP4 FOXA1 FOXM1 FOXP4 FRS3 GABARAPL1 GABBR1 GAPDH GCLC GMDS GMPR GNB3 GNL1 GNMT GNPTAB GOLT1B GPD1 GPSM3 GPX5 GRAMD2A GTF2H4 GTPBP1 GUCY2C GYS2 HCFC2 HCRTR2 HDDC3 HEATR5A HEBP1 HELB HEXA HIVEP1 HMG20A HMGA1 HNRNPA1 HSD17B8 HSP90AB1 HYKK IDH2 IDH3A IFNG IGF1 IL22 IPO8 IRAK4 ITFG2 ITGA5 ITPR3 JPH4 KCNH3 KCNJ8 KCTD20 KDELR3 KDM1B KHNYN KIFC1 KLHL42 KLRF1 KRR1 KRT1 KRT5 KRT8 KRT82 KRT85 LMAN1L LMBR1L LMF2 LOXL1 LPCAT4 LRFN2 LRIG3 LRP6 LRRC1 LRRK2 LTA LTA4H LYZ M6PR MAN2A2 MAN2C1 MBIP MDFI MEA1 MED21 MEP1A MFGE8 MGAT4C MGP MLN MMP14 MMP19 MMUT MOCS1 MORF4L1 MRPL52 MRPS10 MRPS18A MRPS35 MRS2 MTCH1 MYH7 MYLIP NAB2 NAGA NAP1L1 NCAPD2 NCAPH2 NCKAP5L NDUFA6 NEIL1 NELFE NFATC4 NFKBIA NFYA NFYB NOTCH4 NPTN NR2F2 OLR1 OSGEP P3H3 PA2G4 PAN2 PANX2 PAQR8 PARP11 PARP6 PCBP2 PCK2 PEX6 PFDN6 PHF1 PICK1 PIM1 PIP4P1 PKM PLA2G7 PLEKHA5 PLEKHG6 PMM1 POLH POLR1H POLR3H POU5F1 PPARD PPFIBP1 PPP1R10 PPP2R5D PPP6R2 PPT2 PRIM1 PRIM2 PRKAG1 PRL PRMT8 PRPH PRR5 PSMA4 PSMA6 PSMB9 PSME1 PSME2 PSORS1C2 PTHLH PTK7 PTPRO RAB3IP RAD52 RANBP9 RASGRF1 RCN2 RDH16 RGL2 RHCG RING1 RIPK1 RNASE10 RNF5 RPL10A RPS10 RREB1 RXRB SAXO6 SBF1 SCAF11 SCAPER SCGN SEC23A SELENOO SENP1 SEPTIN3 SH3GL3 SKIC2 SLA SLC16A7 SLC17A8 SLC25A3 SLC29A1 SLC35B2 SLC35B3 SLC39A5 SLC39A7 SLC44A4 SLC5A8 SLC6A12 SLC7A7 SLCO1A2 SNRPF SNU13 SNUPN SNX33 SOX10 SRF SRP54 STK38 STOML1 STYK1 SYT1 TAC3 TAF11 TARBP2 TBC1D15 TBC1D22B TBC1D7 TDG TDP2 TEAD4 TFAP2A TFEB TIMELESS TINF2 TM7SF3 TM9SF1 TMEM63B TMPO TNF TNFRSF1A TNS2 TPI1 TPMT TREM1 TREML1 TRIM10 TRIM26 TRIM27 TRIM40 TRMU TSPAN3 TSPAN9 TSPO TTC5 TUBB2A TXNRD1 UBD UBL7 ULK3 UNC45A UROC1 USP15 USP18 UTP20 VARS1 VEGFA VEZT WASHC1 WDR46 WHAMM WHR1 WNK1 XRCC6 YIPF3 ZBTB12 ZDHHC17 ZFAND6 ZKSCAN4 ZNF318 ZNF322 ZNF384 ZNF385A ZSCAN9 ZXDC
Column: pone.0162776.s004.xls-sheet1-Symbol

Paper: PMC5025173
